Source: Rummagene, which extracts columns of genes from supplementary tables. Genes are given as human symbols even where the study used another organism, and not in the table's order.

Genes (8): ATP2A2, ITPR3, ATP2A3, CAMK1D, ITPR1, TRPC1, STIM1, ORAI1
Column: main.nxml--Unnamed_0
Caption: PD patient lines with 2 clones per line: IM1Mut -L2-1Mut, IM2Mut-L2-2Mut, T4.6(Mut)-L1-1Mut, T4.13(Mut)-L1-2Mut, see **Table 1**  Decreased mRNA Expression of Key ER Ca2+ Regulators and CamK1D in LRRK2 G2019S NeuronsSTIM1TRPC1ORAI1CAMK1DSERCA2SERCA3ITPR1ITPR3RyR2RyR3

Paper: PMC6335600
